Paper: PMC8134551
Source: Rummagene, which extracts columns of genes from supplementary tables. Genes are given as human symbols even where the study used another organism, and not in the table's order.

Column: 41467_2021_23272_MOESM6_ESM.xlsx-NF_1-Gene_Name
Caption: associated supplementary files. Mass spectrometry-based proteomics raw data are presented in Supplementary Data files 1-**3**  Supplementary Data 3
Genes (6): ACTC1 ACTN2 H2BC21 MYH7 TPM1 UBA52

Column: 41467_2021_23272_MOESM6_ESM.xlsx-NF_2-Gene_Name
Caption: associated supplementary files. Mass spectrometry-based proteomics raw data are presented in Supplementary Data files 1-**3**  Supplementary Data 3
Genes (7): ACTC1 ACTN2 FHL2 H2AC14 H2BC21 MYH7 UBA52

Column: 41467_2021_23272_MOESM6_ESM.xlsx-NF_3-Gene_Name
Caption: associated supplementary files. Mass spectrometry-based proteomics raw data are presented in Supplementary Data files 1-**3**  Supplementary Data 3
Genes (6): ACTC1 ACTN2 H2AC14 MYH7 MYL2 UBA52

Column: 41467_2021_23272_MOESM6_ESM.xlsx-NF_4-Gene_Name
Caption: associated supplementary files. Mass spectrometry-based proteomics raw data are presented in Supplementary Data files 1-**3**  Supplementary Data 3
Genes (22): ACTC1 ACTN2 ANKAR ANKRD35 CDK13 FAT4 IFT54 KCNU1 MED23 MYBPC3 MYH7 MYOM2 MYOM3 NUP188 PRKDC SEMA3G SPICE1 UBR4 UHRF2 UQCRFS1 VIM ZCCHC8

Column: 41467_2021_23272_MOESM6_ESM.xlsx-NF_5-Gene_Name
Caption: associated supplementary files. Mass spectrometry-based proteomics raw data are presented in Supplementary Data files 1-**3**  Supplementary Data 3
Genes (25): ATP1A1 ATP5F1A BAHCC1 C5 CCDC57 CDK13 DNAH12 FER1L6 FRMD4A H2AC25 H2BC11 H2BC3 HSPD1 ITPRID1 MPHOSPH10 MVK NDUFV1 NSD1 PRG4 RNF10 SEC16A SLAIN2 SUGP1 TRMT6 ZNF160

Column: 41467_2021_23272_MOESM6_ESM.xlsx-NF_6-Gene_Name
Caption: associated supplementary files. Mass spectrometry-based proteomics raw data are presented in Supplementary Data files 1-**3**  Supplementary Data 3
Genes (17): ACTC1 AGAP9 ATP2B4 BPTF DNAH12 FAT3 H2AC20 H2BC15 KMT2A MACROH2A1 MYH7 PTPN14 RPS7 SF3A3 SPATA17 TPM1 USP13

Column: 41467_2021_23272_MOESM6_ESM.xlsx-DCM_1-Gene_Name
Caption: associated supplementary files. Mass spectrometry-based proteomics raw data are presented in Supplementary Data files 1-**3**  Supplementary Data 3
Genes (12): ACTC1 ACTN2 CUL3 DES H2AC14 MYBPC3 MYH7 MYL2 MYL3 MYOM1 TPM1 UBA52

Column: 41467_2021_23272_MOESM6_ESM.xlsx-DCM_2-Gene_Name
Caption: associated supplementary files. Mass spectrometry-based proteomics raw data are presented in Supplementary Data files 1-**3**  Supplementary Data 3
Genes (9): ACTC1 ACTN2 DES H2AC14 MYH1 MYH7 MYL2 TPM1 UBA52

Column: 41467_2021_23272_MOESM6_ESM.xlsx-DCM_3-Gene_Name
Caption: associated supplementary files. Mass spectrometry-based proteomics raw data are presented in Supplementary Data files 1-**3**  Supplementary Data 3
Genes (23): ACTC1 ACTN2 CRYAB DES FHL2 FLNC H2AC14 HSPB7 LDB3 MACROH2A1 MB MYBPC3 MYH7 MYL2 MYL3 MYOM1 MYOM2 MYOZ2 TNNI3 TNNT2 TPM1 UBA52 VDAC1

Column: 41467_2021_23272_MOESM6_ESM.xlsx-DCM_4-Gene_Name
Caption: associated supplementary files. Mass spectrometry-based proteomics raw data are presented in Supplementary Data files 1-**3**  Supplementary Data 3
Genes (37): ABRA ACTC1 ACTN2 CAVIN1 CRYAB DES DMD ESS2 FANCI FHL2 FLNC H2AC21 H2AX H2BC14 HMMR HSPB1 HSPB7 ITCH LDB3 LRP2 MACROH2A2 MYBPC3 MYH7 MYL2 MYL3 MYOZ2 NEBL PKP2 PLEC RYR2 SORBS2 TNNI3 TPM1 TPM2 TRPS1 UBA52 VWA7

Column: 41467_2021_23272_MOESM6_ESM.xlsx-DCM_5-Gene_Name
Caption: associated supplementary files. Mass spectrometry-based proteomics raw data are presented in Supplementary Data files 1-**3**  Supplementary Data 3
Genes (38): ACTC1 ACTN2 CAVIN1 CAVIN2 CRYAB DES DLGAP5 DMD FANCI FLNC H2AC20 H2AC21 H2AX HMMR LDB3 MACROH2A1 MYBPC3 MYH7 MYL2 MYL3 MYOZ2 OMA1 PLEC PPP1R12B RYR2 SCN3A SIL1 SPATA17 TNNC1 TNNI3 TNNT2 TPM1 TRIM54 TTC9 TUBA1B UBA52 VDAC1 WDR19
